Paper: PMC9901741
Gene lists read by software from the paper's tables and supplementary files (Rummagene). Names were converted to human gene symbols, whatever the organism studied; row order is not kept.

Column: pone.0281375.s012.txt--Gene
Caption: scores and the following TIL score was calculated based on the genes found in **S1 Table**  Genes used to define the cell types.A list of the 67 genes used in the gene expression analysis to define the expression of the cell types used for further analyses [24].(TXT)  Click here for additional data file
Genes (65): GZMH FPR1 CD8A CD3E KLRD1 AMIGO2 PRF1 CD19 CD3D KIR3DL1 FCRL2 GZMB KIR3DL2 MS4A2 SPIB XCL2 NCR1 KLRB1 LAG3 FCGR3B CD163 HDC CD40LG PTPRC CEACAM3 MS4A4A CD209 CD68 XCL1 GZMA ITM2A HSD11B1 EOMES CCL13 NKG7 IGFBP4 TBX21 ICOS CD84 SIGLEC5 TNFRSF17 SH2D1A CPA3 TRAT1 PNOC TPSAB1 CD244 CTSW CD6 BLK PTGER4 MS4A1 KLRK1 CSF3R FOXP3 GNLY TPSB2 CD3G S100A12 RCAN3 CD8B TCL1A IL21R FCAR KIR2DL3
